Paper: PMC3038977 (part 2 of 3)
Source: Rummagene, which extracts columns of genes from supplementary tables. Genes are given as human symbols even where the study used another organism, and not in the table's order.

Column: 1471-2407-11-30-S2.TXT--name
Caption: chromatin from MCF-7 cells that were deprived of estrogen for 48 hr followed by **2**  Additional file 2The ChIP-on-chip results obtained using confluent cells and antibody 1.1 (tab-delimited text file)  Click here for file
Genes (1641): AAGAB, AAR2, AARS2, ABCA5, ABCB4, ABCC9, ABCF2, ABTB2, ACKR4, ACOT12, ACOT9, ACSL5, ACTL7A, ACVR2A, ACYP1, ADAD1, ADAM10, ADAM11, ADAM20, ADAM21, ADAMTS8, ADCK5, ADGRA3, ADGRB2, ADGRF1, ADGRG7, ADGRV1, ADIPOQ, ADIPOR1, ADORA1, ADPRHL1, AFAP1, AFG2B, AFM, AGAP4, AGAP5, AGBL3, AGFG2, AGL, AGMO, AGO3, AGPAT1, AGPAT4, AGPS, AGTR1, AHR, AHRR, AHSA1, AIFM1, AIMP1, AKAP6, ALDH1A1, ALDH1A3, ALDH1B1, ALDH3A1, ALDH8A1, ALG14, ALLC, ALPK2, AMBP, AMFR, AMOT, AMY1C, ANAPC15, ANAPC5, ANG, ANGPT1, ANKDD1B, ANKRD29, ANKRD46, ANKRD49, ANO2, ANO4, ANO6, ANP32A, ANXA5, AP4S1, APBB2, APCDD1, APCS, APLNR, APOBEC3A, APOBEC3B, AQP4, ARF1, ARHGAP29, ARHGAP35, ARHGAP6, ARHGEF10, ARHGEF26, ARHGEF35, ARHGEF5, ARHGEF6, ARHGEF7, ARID1A, ARL13A, ARL14EP, ARL17A, ARL4A, ARMC1, ARMC3, ARMCX1, ARMCX4, ARMCX6, ARNT2, ARPC2, ARV1, ASAH2, ASB11, ASB13, ASB7, ASH1L, ASIC2, ASPH, ASPN, ASTE1, ASXL1, ATF6, ATP13A5, ATP23, ATP6AP1, ATP6V0A1, ATP6V1B1, ATR, ATRN, ATXN3, ATXN3L, ATXN7L2, AXIN2, B3GALNT1, B3GALNT2, B3GNT2, B4GALT7, BARHL2, BARX2, BBS10, BBX, BCAS4, BCAT1, BCCIP, BCLAF3, BDKRB1, BDKRB2, BET1, BFSP1, BHMT2, BIN2, BIN3, BIRC3, BLTP1, BLVRB, BMP5, BMPR1B, BNIP3L, BPIFA3, BPIFC, BRAF, BRD2, BRD9, BRPF1, BRS3, BSCL2, BST1, BTBD16, BTBD3, BTBD9, BTN3A1, BTNL3, BUB1B, BUD13, C11orf58, C11orf91, C14orf119, C1orf162, C1orf50, C1orf53, C1orf74, C20orf96, C22orf31, C2CD5, C2orf66, C2orf76, C3AR1, C3orf49, C4orf50, C5orf15, CA10, CA8, CAB39L, CABP1, CACHD1, CACNA1A, CACNA1G, CACNG2, CALHM5, CALHM6, CALM2, CALN1, CAMK1G, CAP1, CAPN14, CAPN7, CAPZA2, CARNMT1, CASP8, CASQ2, CAV1, CAVIN4, CBX2, CCDC120, CCDC121, CCDC14, CCDC15, CCDC150, CCDC47, CCDC59, CCDC73, CCDC83, CCDC85A, CCDC91, CCDC92, CCIN, CCKBR, CCL27, CCL8, CCN2, CCND2, CCR6, CCSAP, CCT5, CCT7, CD101, CD1A, CD1C, CD207, CD52, CD58, CD59, CD9, CDC123, CDC25A, CDC42EP2, CDC7, CDCA7L, CDH10, CDH17, CDH22, CDO1, CDX4, CEBPG, CECR2, CELF2, CEMIP, CENPI, CEP112, CEP70, CEP76, CER1, CETN3, CFAP58, CFAP68, CFP, CGGBP1, CHAC2, CHCHD4, CHGA, CHKA, CHM, CHODL, CHRNA10, CHRNA5, CHST9, CHSY3, CIAPIN1, CIC, CIMIP2C, CITED1, CKMT2, CLCA1, CLCN1, CLDN1, CLDN12, CLDN14, CLDN20, CLEC10A, CLEC1B, CLEC3A, CLIC6, CLIP1, CLIP3, CLK2, CLMN, CLPSL1, CLSTN3, CLTA, CLXN, CMAS, CMSS1, CNGA2, CNGA3, CNIH3, CNKSR2, CNNM2, CNNM3, CNOT6, CNOT8, CNR1, CNTD1, CNTFR, CNTNAP2, COG2, COL13A1, COL25A1, COL2A1, COPA, COPB1, COPS8, CPA1, CPLANE2, CPN2, CPNE4, CPOX, CPSF2, CPVL, CRBN, CREB1, CREB5, CRHR2, CRMP1, CRTAC1, CRY2, CRYBA4, CRYGB, CSMD1, CSRP1, CSRP3, CT83, CTNNB1, CTNNBL1, CTNND1, CTSK, CTSV, CUL1, CUL2, CUL3, CUL4B, CXCL11, CXCL6, CXCL8, CXXC5, CYLC1, CYP1B1, CYP3A7, CYP4F11, CYP4F8, CYP7A1, DACT2, DAGLA, DBX1, DCAF8, DCT, DCTN1, DCTN2, DCUN1D1, DCX, DDX20, DDX47, DDX53, DEFA1, DEFB132, DGKA, DHRS1, DHRS12, DHX29, DHX30, DHX36, DIAPH1, DIMT1, DIPK1A, DIXDC1, DMBX1, DMC1, DMRTA2, DMXL2, DNAH14, DNAH5, DNAI7, DNAJA2, DNAJB11, DNAJB12, DNAJB14, DNAJC10, DNALI1, DNASE2B, DNM3, DNMBP, DPF2, DPH1, DPH2, DPP10, DPP8, DPYSL3, DRAM2, DROSHA, DSC3, DSN1, DTD2, DUSP22, DUSP6, DYNAP, DYNLT2, DZIP1, E2F2, EARS2, EBNA1BP2, ECI2, EDA2R, EDAR, EDNRA, EDRF1, EEF1A1, EEIG2, EEPD1, EFCAB10, EFCAB3, EFCAB7, EFL1, EI24, EIF3E, EIF3H, EIF3M, EIF4G2, EIF5, EIF5A, ELF5, ELK4, ENO4, EOLA1, EOMES, EPB41, EPB41L2, EPC2, EPHA7, ERAP2, ERC2, EREG, ERG, ERICH1, ESAM, ETV3, ETV7, EVI2A, EWSR1, EXOSC3, EXT1, EYA1, EZR, F3, FABP1, FAM110B, FAM135A, FAM149A, FAM161A, FAM177B, FAM181B, FAM20B, FAM20C, FAR1, FASN, FAU, FAXDC2, FBRS, FBXL13, FBXL14, FBXL20, FBXO33, FBXO46, FBXO7, FCAR, FCGR2A, FCHO2, FCRL4, FCRL6, FGD4, FGD6, FGF5, FGGY, FGL1, FIBIN, FILIP1, FLACC1, FLRT2, FMO2, FNDC1, FNDC3B, FNDC7, FNIP2, FOXN3, FOXQ1, FOXR1, FRMPD4, FSTL4, FSTL5, FURIN, FUT9, FXR1, FXYD5, FYN, FYRD1, FZD5, GAB4, GABRE, GAL3ST1, GALNT10, GALNT14, GALR1, GARIN4, GAS1, GAS7, GASK1A, GATA1, GBP4, GBP6, GCNA, GDE1, GEM, GFOD1, GFPT1, GHITM, GHR, GIMAP2, GIMAP5, GIT2, GJA1, GJB1, GLA, GLCCI1, GLIPR1L1, GLRA1, GLRB, GMEB2, GNAT3, GNB5, GNG2, GNG8, GNPAT, GOLGA7B, GOLIM4, GORASP1, GP2, GPN2, GPR119, GPR139, GPR151, GPR19, GPR21, GPR26, GPR3, GPR39, GPR83, GPRASP1, GPRC5D, GPRIN3, GRHL1, GRIP2, GRM3, GRM5, GRP, GSG1L2, GSPT2, GSTO2, GTF2A2, GTF3A, GTF3C6, GUCA2B, GZMH, H2AC21, H4C3, HAO2, HAUS3, HCCS, HDAC8, HDDC2, HDGFL3, HDHD5, HEATR1, HECTD2, HECTD4, HEPACAM, HERC2, HES7, HEY2, HFE, HHLA2, HINT3, HIVEP2, HLTF, HMGCS1, HMOX2, HNRNPA3, HNRNPK, HNRNPR, HNRNPUL2, HOMER2, HOOK3, HOXB3, HOXD13, HP1BP3, HPGD, HS3ST3B1, HSPA13, HSPA6, HYCC2, HYKK, IARS1, IBSP, IDH1, IDI2, IFI44L, IFIH1, IFIT2, IFNA10, IFNA21, IFNA5, IFNB1, IFNG, IFT20, IFT81, IGIP, IGSF10, IL10RA, IL13RA1, IL13RA2, IL17A, IL17F, IL17RC, IL1R1, IL1RAPL1, IL22, IL2RG, IL36A, IMMP2L, IMPDH2, INTS12, INTS7, IP6K1, IPO13, IPO9, IPPK, IRF6, IRS2, IRX3, ITCH, ITGA10, ITGA8, ITGAX, ITGB6, IWS1, JAML, JAZF1, JPT2, JUN, KANSL1, KANSL2, KANSL3, KAT7, KATNAL1, KCNAB1, KCND3, KCNE1, KCNH8, KCNK1, KCNK10, KCNK2, KCNMB2, KCNMB3, KCNS1, KCTD12, KCTD21, KCTD3, KDM3B, KHDRBS3, KIAA0408, KIAA1191, KIAA1328, KIAA1586, KIAA1671, KIDINS220, KIF1B, KIF3A, KLC3, KLF5, KLHL2, KLHL3, KLHL32, KLHL5, KLHL6, KLHL7, KLK11, KLK13, KLK14, KLK7, KLRG2, KNTC1, KPNB1, KRT10, KRT26, KRT3, KRT34, KRT39, KRT6C, KRT73, KRT75, KRT9, KRTAP1-5, KRTAP10-9, KRTAP11-1, KRTAP12-1, LAMB4, LAX1, LAYN, LBR, LCE2A, LCE2C, LCE4A, LCE5A, LDB2, LECT2, LENEP, LEPR, LGALS13, LGALS3, LGALS9B, LGALS9C, LHFPL1, LHFPL7, LHX5, LIAS, LIFR, LIG3, LINGO4, LIPM, LMBR1, LMOD1, LNPK, LOC124900286, LOC730098, LPAR1, LPO, LRCH1, LRFN1, LRIF1, LRIG1, LRPPRC, LRRC18, LRRC2, LRRC3, LRRC53, LRRC66, LRRCC1, LRRN1, LRRTM3, LRRTM4, LRTM1, LRTM2, LRTM3, LSM1, LSM14B, LY86, LYG2, LYPD1, LZTFL1, MAB21L3, MACROH2A1, MAD1L1, MAD2L1, MAGEA9, MAGEB1, MAML3, MANBA, MANF, MAP2, MAP3K4, MAP4K5, MAP7D3, MAPK4, MAPK8IP3, MAPKAPK5, MARCHF3, MARCHF8, MASP1, MAT2B, MB21D2, MBL2, MBNL1, MBNL2, MBOAT2, MBP, MCF2L, MCHR1, MCTP2, MDH1B, MED15, MED30, MEF2C, MEIOB, MEIS1, MEP1A, MEST, MET, METTL14, METTL22, MFAP3L, MFAP5, MGAT4A, MGP, MIA2, MIA3, MID1IP1, MINDY3, MITF, MKS1, MLIP, MMGT1, MMP20, MMP8, MMRN2, MNDA, MOB1B, MOB3C, MOB4, MON1B, MORC2, MORC4, MOXD1, MPZL1, MRAS, MRFAP1L1, MRFAP1L2, MRGPRE, MRPL13, MRPL22, MRPL27, MRPL32, MRPS22, MRPS33, MS4A2, MS4A7, MSC, MSS51, MT1E, MTCL2, MTERF4, MTFR1L, MTFR2, MTNAP1, MTRES1, MTX3, MUC6, MUC7, MUCL3, MYCL, MYEF2, MYH10, MYH6, MYL2, MYLIP, MYNN, MYO1D, MYO5B, MYOM2, MYOZ1, MYOZ2, MYRIP, MYSM1, MZT2B, NAA35, NAB1, NADK, NAGLU, NALCN, NANP, NAPG, NAXE, NBPF20, NBPF4, NBPF6, NCAM1, NCAPG2, NCBP1, NCBP2, NCBP2L, NCBP3, NCF2, NCK2, NCKAP1L, NCSTN, NDRG1, NDST4, NDUFA9, NDUFS6, NECTIN4, NEDD4L, NEIL2, NEK11, NEMF, NEO1, NEUROD1, NFKBIA, NFXL1, NFYA, NHSL1, NIP7, NIPA1, NISCH, NKAPL, NKX6-1, NKX6-3, NLN, NLRP9, NNMT, NOG, NOP58, NOTCH2, NOVA1, NOXRED1, NPAS4, NPFFR2, NPHP3, NPHP4, NPL, NPPC, NPTN, NPTX2, NR1I2, NR2C2AP, NR2F2, NREP, NRF1, NRGN, NRXN2, NSF, NTNG1, NUCKS1, NUDT2, NUDT4, NUDT9, NUMB, NUMBL, NUP107, NUP133, NUP155, NUP42, NUP93, NUTM2B, NUTM2D, NUTM2F, NWD2, NXNL2, OAT, ODAM, OFD1, OLFM4, OLFML1, OLFML3, OMG, OPALIN, OPN5, OPRK1, OPRM1, OR10K1, OR10W1, OR13D1, OR1L1, OR1L3, OR2AG2, OR2B3, OR2F2, OR2T2, OR2T3, OR2T34, OR2T35, OR2V1, OR4D6, OR4F6, OR4K15, OR4K17, OR4Q3, OR51S1, OR51V1, OR52K1, OR56A1, OR5M3, OR5M9, OR6X1, OR8B8, OR9A2, ORC1, ORC2, ORC3, OSBP2, OSBPL6, OSTF1, OTULINL, OXGR1, OXSR1, PABIR1, PABIR2, PABPC1, PACSIN2, PAK1, PAK1IP1, PALM2AKAP2, PALMD, PANX1, PANX2, PAPPA2, PAQR5, PAQR9, PARM1, PARP1, PARP6, PAXIP1, PBDC1, PBRM1, PCDH11X, PCDHB14, PCMTD2, PCNX4, PCP4, PCSK9, PDCD10, PDCL3, PDE4A, PDE4B, PDE4DIP, PDE6A, PDE7B, PDE8A, PDGFC, PDZD11, PDZD8, PEA15, PEAK1, PEAK3, PELI2, PFKFB4, PFN2, PGBD4, PGLYRP4, PGM1, PGRMC2, PHACTR2, PHB1, PHKG2, PI3, PIGF, PIGK, PIGO, PIH1D2, PIK3C2A, PIP5K1B, PITX2, PKIA, PKN3, PKP2, PLA2G4A, PLA2G7, PLAGL1, PLAGL2, PLCB4, PLCD4, PLCH1, PLIN1, PLPP1, PLPPR2, PLPPR5, PLXND1, PMCH, PMEL, PMFBP1, PMS1, PNLIPRP3, PNMA1, PNOC, POC1A, POC1B, POC5, PODN, POGK, POLR1A, POLR1C, POLR3G, PON1, POPDC2, POU4F1, PPARG, PPCDC, PPFIA4, PPM1D, PPM1E, PPM1F, PPOX, PPP1R12A, PPP1R17, PPP1R21, PPP1R3D, PPP2R3A, PPP3CC, PPWD1, PRB2, PRDM10, PRDM15, PRDM6, PRELID2, PREP, PRIM2, PRIMA1, PRKAG3, PRKRA, PROKR1, PROSER1, PROX1, PRP4K, PRPF40A, PRR14L, PRRX1, PRSS35, PRSS37, PSMA4, PSMB7, PSMB8, PSMD10, PSMF1, PTAFR, PTGFR, PTN, PTP4A3, PTPN11, PTPN9, PTPRF, PTPRG, PTPRK, PTPRO, PTPRU, PUS3, PUS7, PWWP2A, PWWP3B, PYM1, QRICH2, RAB14, RAB3GAP2, RAB3IP, RAB40A, RAB5A, RABEP1, RABL2B, RADX, RAG2, RAI14, RALGAPA2, RAMAC, RANBP10, RARS2, RASA2, RASA3, RASGEF1B, RASSF2, RBBP6, RBL2, RBM44, RBM46, RBM5, RBM6, RCC1, RCN2, RCOR3, REG3A, RESF1, RFX2, RFX3, RGPD6, RGS10, RGS22, RGS8, RGS9, RIC8B, RICTOR, RIMS2, RIMS4, RIOK1, RIPK4, RLF, RMDN1, RMND5A, RNASE13, RNASE3, RNASE7, RNF111, RNF128, RNF146, RNF150, RNF19A, RNF212B, RNF213, RNF220, ROPN1, ROPN1B, ROPN1L, RP1, RPA3, RPE, RPE65, RPGR, RPL10A, RPL26, RPL29, RPL31, RPL34, RPS20, RPS24, RPS6KA5, RPS6KC1, RPS8, RPTN, RRAGC, RRBP1, RSPRY1, RTBDN, RTF2, RTL3, RTP2, RUNX1T1, RWDD2A, RXFP2, RYBP, RYR2, S100A1, S100A11, S100G, SAA2, SACM1L, SAMD10, SBF2, SCAF8, SCFD2, SCGB2A1, SCLT1, SDAD1, SEC16B, SEC22A, SEC31B, SEC61B, SEC62, SELENOI, SELENOK, SEMG1, SEMG2, SEPHS2, SEPTIN4, SERINC1, SERPINA3, SERPINA7, SETD5, SEZ6, SFT2D2, SFXN5, SGK1, SH2D1A, SH3BP2, SH3BP4, SH3BP5L, SH3PXD2B, SH3RF2, SHB, SHH, SHISA5, SHOC2, SIK1, SIN3A, SIX2, SKIC3, SKIL, SLAIN2, SLC11A2, SLC12A2, SLC17A1, SLC17A2, SLC17A3, SLC17A4, SLC1A3, SLC22A15, SLC22A24, SLC24A3, SLC25A17, SLC25A36, SLC25A43, SLC26A2, SLC2A9, SLC30A2, SLC30A3, SLC35A1, SLC35A4, SLC35D4, SLC35F4, SLC36A1, SLC36A3, SLC38A1, SLC38A6, SLC39A11, SLC39A6, SLC41A2, SLC43A1, SLC45A2, SLC4A10, SLC4A4, SLC4A5, SLC4A8, SLC5A11, SLC67A2, SLC6A13, SLC6A17, SLC6A5, SLC7A14, SLC7A2, SLC7A8, SLC8A3, SLC9A6, SLC9C2, SLF2, SLIT1, SMAD1, SMARCD2, SMCR8, SMG6, SMG7, SMIM11, SMIM14, SMIM19, SMN1, SMN2, SMNDC1, SMOC1, SMYD4, SNCAIP, SNRNP200, SNRNP48, SNX2, SOBP, SORBS1, SOX11, SOX14, SP110, SP3, SPA17, SPAG17, SPATA31F3, SPATA31H1, SPATA9, SPCS1, SPCS2, SPDL1, SPINK14, SPINK7, SPINT4, SPIRE2, SPMIP5, SPPL2C, SPRING1, SPRR4, SPRY4, SRFBP1, SRGAP2C, SRGN, SRP9, SRPRA, SRPX2, SRRT, SRSF5, SS18L2, SSH1, SST, SSUH2, STAB2, STAC3, STARD13, STARD3NL, STAT5B, STIM1, STK36, STN1, STPG1, STRIP1, STX6, STXBP4, STYK1, STYXL2, SUCLG2, SUGT1, SUMO4, SV2C, SYT3, SYT6, SYT7, TAAR1, TAAR6, TAC4, TACC2, TAF11, TAF1A, TAF4, TAT, TBC1D1, TBC1D15, TBC1D21, TBC1D23, TBC1D4, TBC1D5, TBX3, TBXAS1, TCAIM, TCEAL3, TCF15, TCF7L2, TCHH, TCL1A, TCOF1, TDRD7, TDRD9, TDRKH, TEAD1, TECTA, TEFM, TEKT3, TENM1, TENT4A, TES, TESC, TESPA1, TEX12, TFAM, TFEC, TGFB2, THAP10, THAP3, THBS1, THSD4, TIAL1, TIAM2, TIGD6, TIMM10B, TIMM21, TIPE3, TLL2, TM2D2, TM6SF1, TM7SF3, TMC3, TMCC1, TMCC2, TMCO1, TMED3, TMEM102, TMEM123, TMEM132B, TMEM132C, TMEM135, TMEM222, TMEM254, TMEM31, TMEM37, TMEM45A, TMEM54, TMEM81, TMF1, TMPRSS3, TMSB10, TNFRSF19, TNIP2, TNMD, TNNT3, TOPAZ1, TP53I3, TPM3, TPM4, TRAK1, TRAM1L1, TRAPPC3L, TRIM10, TRIM13, TRIM22, TRIM43B, TRIM51G, TRIM62, TRIM64B, TRIM68, TRIP11, TRMO, TRMT44, TRMT6, TRPA1, TRPM8, TSC22D3, TSEN54, TSGA13, TSPAN15, TSPYL4, TSPYL6, TSSK1B, TTC17, TTC27, TTC3, TTC7A, TTF1, TTK, TTN, TUT1, TUT7, TXN2, TXNDC2, TYSND1, TYW2, TYW3, U2AF2, U2SURP, UACA, UBC, UBE2N, UBE2Q1, UBE2T, UBE2U, UBE3A, UBXN10, UBXN4, UFM1, UGP2, UGT1A6, UMODL1, UNC13C, UNC80, UPF3A, UQCRB, UQCRFS1, USP22, USP36, USP44, USP46, USP49, USP6NL, VAC14, VANGL1, VAV3, VCL, VDAC3, VEGFA, VGLL2, VLDLR, VNN1, VNN2, VPS26C, VRK2, VRK3, VSIR, WASHC3, WBP11, WDHD1, WDR26, WDR35, WDR37, WDR44, WDR49, WFS1, WIF1, WLS, WNT4, WNT5B, WNT9B, WSCD1, WSCD2, XAGE1A, XAGE1B, XAGE2, XRN2, YBX1, YTHDF1, YY1AP1, ZC2HC1B, ZC3H11A, ZC3H12D, ZCCHC2, ZDHHC13, ZDHHC16, ZDHHC2, ZDHHC3, ZDHHC9, ZFHX4, ZIC3, ZMYND8, ZNF12, ZNF160, ZNF17, ZNF175, ZNF217, ZNF226, ZNF256, ZNF26, ZNF266, ZNF275, ZNF280D, ZNF281, ZNF32, ZNF326, ZNF334, ZNF33A, ZNF430, ZNF471, ZNF518B, ZNF567, ZNF569, ZNF570, ZNF594, ZNF609, ZNF611, ZNF641, ZNF654, ZNF697, ZNF701, ZNF705D, ZNF783, ZNF813, ZNF862, ZNG1B, ZNG1E, ZRANB1, ZSCAN20, ZSCAN23, ZSCAN25, ZSCAN32, ZSWIM7, ZXDA
